Gene lists read by software from the paper's tables and supplementary files (Rummagene). Names were converted to human gene symbols, whatever the organism studied; row order is not kept.

Genes (1617): AASDHPPT, AASS, ABAT, ABCA2, ABCB10, ABCC11, ABCC8, ABCG1, ABHD1, ABHD4, ABI3BP, ABLIM2, ABR, ACAD11, ACAP2, ACBD7, ACE, ACER2, ACKR2, ACKR3, ACLY, ACR, ACRBP, ACSBG1, ACSF2, ACSS1, ACSS2, ACVR2B, ADAM10, ADAM11, ADAM19, ADAMTS2, ADAMTS6, ADAMTS7, ADCY7, ADCY9, ADD3, ADGRA2, ADGRB1, ADGRB2, ADM2, ADRB1, AEBP1, AFAP1, AFAP1L2, AFDN, AFF1, AFF4, AGAP2, AGL, AGO4, AGPAT4, AHNAK2, AHRR, AK7, AKAP11, AKAP12, AKAP3, AKAP6, ALDH1A3, ALDH6A1, ALG10B, ALKBH8, ALPK1, ALPL, ALS2CL, AMACR, AMDHD1, AMER1, AMOT, AMOTL1, AMPD3, ANK2, ANKRD13C, ANKRD17, ANKRD34A, ANKRD44, ANKRD46, ANKRD6, ANKS1B, ANO5, ANTXR1, AP1AR, APBA1, APH1B, APOBEC3F, APOLD1, ARAP2, ARFGEF2, ARFGEF3, ARHGAP12, ARHGAP21, ARHGAP23, ARHGAP28, ARHGAP29, ARHGAP35, ARHGAP5, ARHGAP8, ARHGEF16, ARHGEF17, ARHGEF37, ARHGEF40, ARID2, ARID4A, ARID4B, ARID5B, ARK2C, ARL13B, ARL17B, ARMH4, ARPIN, ARRDC3, ARSD, ARSJ, ASAP1, ASAP2, ASH1L, ASPH, ASPM, ASXL2, ATCAY, ATG2B, ATOH7, ATOSA, ATP11A, ATP11C, ATP13A3, ATP1B2, ATP2B4, ATP6V1A, ATP7A, ATP7B, ATP8A1, ATP8B3, ATRX, ATXN7, ATXN7L3B, B3GALNT2, B3GALT4, B3GALT9, B3GAT1, B3GNT2, B3GNT5, B4GALNT1, B4GALT6, BACH1, BACH2, BAHCC1, BAIAP3, BAZ2A, BAZ2B, BBS10, BBX, BCAN, BCL6, BCORL1, BEAN1, BEND6, BHLHA15, BHLHE23, BICRAL, BLTP3A, BLVRB, BMAL1, BMF, BMP4, BMP8A, BNIP3L, BOD1L1, BPTF, BRD3, BSN, BSND, BTAF1, C14orf132, C17orf100, C18orf54, C1QTNF6, C1RL, C2, C2CD4C, C2orf69, C2orf81, C2orf92, C3orf18, C5, C5orf24, CA13, CABLES2, CACHD1, CACNA1H, CACNA1I, CACNA2D2, CACNG7, CACNG8, CAMSAP2, CAND2, CAP2, CAPN6, CAPN7, CAPS2, CARF, CASP8AP2, CASTOR2, CBFA2T3, CBL, CBS, CBX7, CCDC121, CCDC15, CCDC186, CCDC63, CCDC69, CCDC88A, CCM2L, CCNB3, CCNG1, CCNG2, CCNT1, CD164, CD207, CD2AP, CD72, CD82, CD99L2, CDC14A, CDC42BPG, CDC42EP4, CDH1, CDH23, CDHR1, CDK17, CDK19, CDKL5, CDKN1B, CDKN1C, CDNF, CDON, CECR2, CELF5, CELSR1, CEP120, CEP170, CEP44, CFAP43, CFD, CGNL1, CGREF1, CHAC1, CHAMP1, CHD6, CHD9, CHD9NB, CHM, CHML, CHRFAM7A, CHRM4, CHST1, CHST13, CHST15, CHST6, CILK1, CILP2, CIT, CLCN4, CLDN12, CLDN4, CLEC2L, CLGN, CLIC4, CLIP2, CLSTN2, CLSTN3, CLUL1, CMTM1, CNTN1, CNTNAP1, CNTNAP3C, CNTRL, COL14A1, COL1A1, COL23A1, COL3A1, COL4A1, COL4A3, COL4A4, COL5A1, COL5A2, CORO2A, COXFA4L2, CPAMD8, CPEB3, CPEB4, CPLANE2, CPNE5, CPQ, CRACD, CRAT, CRB3, CREB3L1, CREB3L2, CREB3L4, CREBRF, CRIM1, CRISPLD1, CRYAB, CRYL1, CRYM, CTNNA2, CTSO, CTTNBP2NL, CUX2, CXADR, CYB5D1, CYB5D2, CYB5R5, CYGB, CYP1A1, CYP1B1, CYP26B1, CYP27C1, CYP51A1, CYRIA, CYS1, CYSRT1, DAAM1, DAAM2, DACH1, DAPK1, DCAF7, DCHS1, DCST2, DCTN4, DDIT4, DEF6, DEGS2, DENND1B, DENND2A, DENND2C, DENND4C, DENND5B, DENND6A, DEPDC1, DEPTOR, DGCR6, DGKH, DHCR7, DHFR2, DHTKD1, DIP2C, DIPK2A, DISC1, DISP3, DKK3, DKKL1, DLG5, DLGAP3, DLX4, DMBX1, DMD, DMGDH, DMXL2, DNAH1, DNAH2, DNAH3, DNAJB5, DNAJC22, DNAJC6, DNASE1, DNASE1L1, DNM1, DNMT3B, DOC2A, DOCK4, DOCK9, DORIP1, DPYD, DPYSL2, DPYSL5, DRAXIN, DRC5, DRC7, DSE, DSG2, DSP, DUSP15, DUSP18, DUSP19, DUSP4, DUSP6, DYNC1I1, E2F7, E2F8, EBF4, EDEM3, EDIL3, EEA1, EEIG2, EGF, EGFR, EHHADH, ELF1, ELF4, ELFN1, ELK3, ELL3, ELOVL5, ELOVL7, EMID1, EML5, EMP2, EMSY, ENO2, ENO4, ENPP4, ENPP5, ENTPD2, ENTPD7, ENTPD8, EP300, EPAS1, EPCAM, EPG5, EPHB1, EPHB2, EPM2AIP1, EPOR, EPS8L2, ERBB3, ERCC4, ERFE, ERI2, ERV3-1, ETV1, ETV3, EVI5L, EXD1, EXOC8, EXPH5, F2R, FA2H, FAAH2, FADS1, FADS2, FAM117A, FAM117B, FAM131C, FAM167A, FAM168A, FAM171A2, FAM171B, FAM199X, FAM47E, FAM76B, FAM8A1, FANCF, FAR2, FASN, FAT1, FAT3, FAT4, FBLN2, FBN1, FBXL17, FBXL18, FBXL22, FBXO27, FBXO30, FBXO32, FBXO36, FBXW10, FBXW8, FCHO2, FECH, FEZ1, FGD4, FGFR2, FGFR3, FHIP1A, FHIP2A, FHIT, FICD, FIGNL2, FLT4, FLVCR2, FMR1, FNBP1L, FNDC3A, FNDC3B, FNDC4, FNDC5, FNIP2, FOXL2NB, FOXN2, FOXN3, FOXO3, FOXO4, FRAS1, FRAT1, FRMD6, FRY, FSCN2, FUBP3, FUOM, FXYD6, FYCO1, FZD6, GAB1, GAL3ST1, GAL3ST2, GALR1, GARRE1, GAS1, GAS2L3, GAS7, GATA5, GATM, GBA1, GEM, GGACT, GGN, GHR, GIPR, GJA1, GK, GLCCI1, GLRB, GNA13, GNAO1, GNAZ, GNB4, GNG7, GNL3L, GOLIM4, GOLM2, GPAT3, GPM6B, GPR137C, GPR143, GPR146, GPR157, GPR179, GPR19, GPRASP3, GPRC5B, GPRC5C, GPRIN3, GPX7, GRAMD2A, GRHL1, GRID2, GRID2IP, GRIK4, GRIP1, GRTP1, GSDME, GTF2A1, GTF2I, GVQW3, GXYLT2, GYG2, H2AC11, H2AC25, H2BC15, H2BC21, H2BC26, H2BC8, H3C6, H4C16, H6PD, HBP1, HBQ1, HDC, HECA, HECW2, HEG1, HELZ, HERC1, HERC3, HERC5, HES2, HFE, HIC2, HID1, HIF1A, HIP1, HIPK2, HIPK3, HIVEP1, HIVEP2, HLA-DMB, HLA-DOA, HLA-DRB1, HLA-F, HLTF, HMGCR, HOMER1, HOXA6, HOXA7, HOXB8, HP1BP3, HPCAL4, HPGD, HRH2, HSPA13, HSPG2, HTR6, HYCC2, ICA1, IFI27L2, IFIH1, IFITM10, IFNLR1, IFT70A, IFT70B, IFT80, IGDCC4, IGF2BP3, IGF2R, IGFBP5, IGFBP7, IGFBPL1, IGFL4, IGLON5, IGSF3, IGSF9B, IL17RD, IL21R, IL4I1, IL6ST, ILDR2, INAVA, INHBA, INHBC, INPP4B, INPP5J, INSIG1, INSR, INTS2, INTU, IQCH, IQGAP2, IQSEC3, IRS1, IRS2, ITGA2, ITGA6, ITGAV, ITGB3, ITGB4, ITGB8, ITPR1, ITPR2, JADE3, JAG2, JAKMIP1, JARID2, JAZF1, JDP2, JMY, JPH1, JPH3, JRK, JUP, KALRN, KANK3, KANSL1L, KASH5, KAT2B, KAT6A, KAT6B, KATNAL2, KBTBD6, KBTBD7, KCNAB2, KCNB1, KCNC1, KCNH3, KCNJ12, KCNJ4, KCNMB4, KCNQ1, KCTD19, KDM1B, KIAA0825, KIDINS220, KIF1A, KIF1B, KIF21B, KIF25, KIF5B, KIF5C, KIRREL1, KIRREL2, KIT, KITLG, KLC3, KLF15, KLF7, KLF9, KLHDC9, KLHL11, KLHL15, KLHL20, KLHL24, KLHL26, KLHL27, KLHL28, KLHL32, KLHL9, KLLN, KMT2A, KMT2C, KMT2D, KMT2E, KNDC1, KRABD2, KREMEN1, KSR2, L1CAM, LAMB1, LAMP3, LATS2, LBH, LBHD1, LBR, LCN15, LDHD, LDLR, LDLRAD4, LGI3, LGR4, LHPP, LHX4, LIFR, LIMA1, LIMCH1, LINGO3, LMLN, LMTK1, LMTK2, LMTK3, LNX2, LOC122539214, LONRF2, LOXL4, LPIN1, LPIN2, LPIN3, LPXN, LRATD2, LRBA, LRIF1, LRP1, LRP12, LRP4, LRP5, LRP6, LRRC3, LRRC40, LRRC4B, LRRC56, LRRC58, LRRC74B, LRRC8B, LSS, LTBP2, LTN1, LY6H, LYPLA1, LZTS1, MAGEA11, MAGI1, MAMDC2, MAML2, MAML3, MAN1A1, MAN1C1, MAOA, MAP1B, MAP3K1, MAP3K21, MAP4K3, MAP7, MAPK4, MARCHF7, MARF1, MARVELD3, MAT1A, MBLAC2, MBNL1, MBNL2, MBTPS2, MCAM, MCC, MCF2L, MDM2, MED12, MED12L, MED13L, MEGF6, MEIOC, MELTF, METTL27, MEX3B, MEX3C, MFSD6, MGA, MGAT3, MIB1, MICAL3, MICB, MIDEAS, MIER3, MIF4GD, MINDY1, MINDY2, MINPP1, MISFA, MKI67, MMAB, MMD, MMP11, MMP14, MOB1B, MOCOS, MOCS3, MORN3, MORN5, MPDZ, MPP7, MR1, MRTFB, MSANTD7, MTCL2, MTHFR, MTMR4, MTPN, MTR, MTSS1, MTURN, MXD1, MXD3, MYB, MYCBPAP, MYCL, MYH10, MYLK, MYO15B, MYO18A, MYO1B, MYO1F, MYO5A, MYORG, MYRF, MYRIP, MYT1, N4BP2, N4BP2L1, NAB1, NACC2, NAGS, NALF1, NAP1L2, NATD1, NAV2, NBEA, NBEAL1, NBPF26, NBPF3, NBR1, NCAN, NCOA2, NCOA7, NCOR1, NCR3LG1, NDRG2, NEIL1, NEK1, NEK7, NEK8, NEURL1B, NEURL2, NF1, NFAT5, NFATC1, NFIB, NFIX, NGB, NHLRC2, NHLRC3, NHSL3, NIN, NIPAL1, NIPAL3, NIPSNAP1, NKX2-8, NKX3-2, NNT, NOD2, NOL4L, NOS1AP, NOTCH1, NOTCH2, NOTCH3, NOXA1, NPAS3, NPTXR, NR1D2, NR2C2, NR4A2, NR4A3, NRTN, NRXN2, NSG1, NTF4, NTN5, NTNG2, NUPR1, NUTM2A, NYAP1, OAS3, OBI1, OBSCN, OCLN, OLFM2, OLFML2A, OLFML2B, ONECUT2, OPHN1, OPRL1, ORAI3, OSBPL5, OSBPL8, OSCAR, OSR1, OTOL1, OTUB2, OTUD1, PACRG, PACSIN1, PAIP2B, PAN3, PANK3, PANX2, PAPLN, PAQR8, PARD3B, PARD6G, PBLD, PBRM1, PBXIP1, PCDH15, PCDHB13, PCDHB15, PCDHGA12, PCDHGA6, PCDHGA9, PCDHGB1, PCDHGB2, PCDHGB6, PCDHGC3, PCK2, PCLO, PCMTD2, PCSK6, PDCD4, PDE2A, PDE9A, PDGFC, PDK2, PDP1, PDP2, PDXP, PDZD2, PDZD7, PEAK1, PELI2, PER3, PERM1, PEX11G, PGAP1, PGM2L1, PGPEP1, PHACTR2, PHF2, PHF24, PHF6, PHIP, PHLDB2, PI15, PIGM, PIGV, PIGZ, PIK3AP1, PIK3C2A, PIK3C2B, PIK3CD, PIK3IP1, PIK3R1, PIKFYVE, PINK1, PIPOX, PJA2, PKD2, PKN2, PKNOX2, PLCH1, PLEKHA1, PLEKHA2, PLEKHA7, PLEKHB1, PLEKHF2, PLEKHH1, PLEKHH2, PLEKHM3, PLEKHN1, PLPP6, PLPP7, PLSCR4, PM20D2, PNCK, PNMA2, PNPLA3, PNRC1, PNRC2, POGLUT3, POLI, POMK, POTEF, POU5F1B, PPARA, PPFIA4, PPL, PPM1L, PPM1N, PPOX, PPP1R12A, PPP1R16B, PPP1R3C, PPP1R3D, PPP1R3E, PPP1R3G, PPP2R2C, PRDM10, PRDM16, PRKAA1, PRKACB, PRKAR2B, PRKCB, PRKCI, PRKDC, PRKN, PRMT6, PROB1, PRR14L, PRR29, PRR36, PRRG2, PRRT3, PRSS16, PRSS36, PRUNE2, PSKH1, PTAR1, PTBP3, PTCH1, PTGER4, PTGES, PTGIS, PTK2B, PTP4A3, PTPN14, PTPN5, PTPRB, PTPRC, PTPRE, PTPRG, PTPRK, PTPRS, PTPRU, QKI, QPCT, RAB11FIP4, RAB26, RAB33A, RAB33B, RAB37, RAB39A, RAB42, RAB43, RAB6A, RAD21, RAD50, RAET1G, RALGAPA2, RALGPS2, RANBP6, RAP2C, RASA2, RASA4, RASD2, RASGEF1A, RASGRP2, RASSF2, RASSF3, RASSF5, RB1, RB1CC1, RBL2, RBM12B, RBP5, RBPJ, RCAN3, RCBTB1, RDH5, REL, RELL1, REST, RET, REV3L, RFFL, RFX3, RFX5, RFX7, RGL1, RGPD8, RGS9BP, RHBDL3, RHCE, RHOBTB3, RHOU, RIC1, RIMBP3, RIMOC1, RIMS2, RIMS3, RIN2, RMND5A, RNASEL, RNF11, RNF111, RNF138, RNF144A, RNF144B, RNF150, RNF19A, RNF213, RNF227, RO60, ROBO1, ROCK1, ROR1, RORB, RPS6KA2, RREB1, RRM2B, RSAD2, RTL5, RTL6, RTN4R, S1PR1, S1PR3, S1PR5, SALL2, SAMD13, SAMD14, SAMD4A, SAMD8, SAMTOR, SASH1, SATB2, SBK1, SCAF8, SCART1, SCD, SCIN, SCML1, SCN4B, SCOC, SCUBE1, SDE2, SDK1, SDK2, SEC23A, SEC24A, SECISBP2L, SEL1L, SEMA3D, SEMA4A, SEMA4G, SEMA5B, SEMA6B, SENP7, SEPSECS, SEPTIN3, SEPTIN6, SERHL2, SERINC5, SESN3, SFMBT2, SFT2D3, SFXN3, SGMS1, SGPP1, SGSM1, SH2D3C, SH2D6, SH3D19, SH3PXD2A, SHANK1, SHC2, SHC4, SHISAL1, SHPRH, SHROOM2, SINHCAF, SIPA1L2, SIRT1, SIRT4, SIX4, SKIDA1, SLAIN1, SLC11A1, SLC12A6, SLC16A13, SLC16A2, SLC16A3, SLC19A2, SLC1A1, SLC1A4, SLC23A2, SLC24A1, SLC25A24, SLC25A40, SLC25A42, SLC26A1, SLC26A2, SLC2A4, SLC35E2B, SLC36A1, SLC38A1, SLC38A4, SLC39A10, SLC39A8, SLC43A1, SLC4A7, SLC52A1, SLC5A3, SLC60A1, SLC67A1, SLC6A12, SLC6A17, SLC6A6, SLC71A1, SLC7A1, SLC7A11, SLC7A8, SLC8A2, SLC9A2, SLFN11, SLFN13, SLFN5, SLIT2, SLITRK5, SLX4IP, SMAD1, SMAD9, SMARCAD1, SMARCC2, SMG1, SMIM1, SMIM10L2A, SMIM10L2B, SMIM14, SMIM17, SMIM38, SMIM45, SMTNL2, SNAI3, SNED1, SNRK, SNX10, SNX16, SNX18, SOCS5, SORBS1, SORL1, SOWAHD, SOX4, SOX5, SP4, SP6, SPACA9, SPAG4, SPAST, SPATA18, SPATA25, SPEG, SPIN4, SPINT2, SPMIP4, SPOCK1, SPRED1, SPRED3, SPRY1, SPTB, SPTBN1, SRCAP, SRCIN1, SREBF2, SRGAP2B, SRGAP3, ST20-MTHFS, ST6GAL1, STAC2, STAG2, STARD13, STARD4, STARD6, STBD1, STK26, STKLD1, STON1, STOX2, STRN3, STX11, STX1B, SUN2, SVIL, SYNC, SYNE2, SYNE3, SYNJ1, SYNPO, SYPL2, SYT12, SYTL3, TAB3, TAF1, TAFA2, TAL2, TANC1, TAS1R1, TASOR2, TBC1D16, TBC1D23, TBC1D4, TBC1D5, TBC1D9, TBX20, TBX6, TCAF1, TCAF2, TCF12, TCP11L2, TEAD1, TENM3, TENT2, TEP1, TESK2, TET1, TET2, TET3, TEX15, TFCP2L1, TGFBR1, TGFBR3, TGIF2LX, TGM2, THBS4, THEMIS2, THNSL2, THPO, THRA, THSD4, THSD7A, THTPA, TINCR, TJP1, TJP2, TJP3, TLCD2, TLCD3B, TM7SF2, TMED8, TMEFF1, TMEM102, TMEM106B, TMEM107, TMEM130, TMEM135, TMEM150C, TMEM151A, TMEM169, TMEM170B, TMEM187, TMEM200B, TMEM209, TMEM229B, TMEM255A, TMEM255B, TMEM263, TMEM266, TMEM86A, TMIE, TMOD1, TMPRSS13, TMTC3, TMTC4, TMX3, TMX4, TNFRSF10C, TNFRSF11A, TNKS, TNRC18, TNRC6C, TNXB, TOB1, TOGARAM1, TOGARAM2, TOX, TP53I11, TP53INP1, TP53INP2, TP53TG3D, TP73, TPPP, TRAPPC6A, TRAPPC8, TRERF1, TRIB3, TRIM2, TRIM23, TRIM32, TRIM33, TRIM58, TRIM63, TRPM6, TRPV4, TSACC, TSC22D3, TSHZ1, TSPAN10, TSPAN18, TSPYL4, TSSK3, TSSK6, TSTD2, TTBK1, TTC28, TTC33, TTPA, TTYH3, TUBA1A, TUBB4A, TUBB8, TXNDC5, UAP1L1, UBA6, UBQLN2, UBR4, UBR5, UFL1, UFSP1, ULBP3, UNC5A, UNC5B, UPK1A, UPK2, USF3, USH1G, USP1, USP49, UTRN, VANGL2, VASH2, VCL, VGLL3, VHL, VIPR1, VIPR2, VMAC, VPS13C, VSTM2L, VSTM4, WASF3, WASHC4, WBP1, WDFY1, WDFY3, WDR17, WDR31, WDR44, WDR86, WDTC1, WIPI1, WNT2B, WNT3A, WNT5A, WNT8B, WNT9A, WWTR1, XKR9, XKRX, XPR1, XRN1, YAP1, YES1, YOD1, YPEL1, YPEL2, YTHDF3, ZBTB11, ZBTB21, ZBTB26, ZBTB37, ZBTB38, ZBTB41, ZBTB42, ZBTB46, ZBTB6, ZC3H10, ZC3H12B, ZC3H6, ZC3HAV1L, ZCCHC24, ZDBF2, ZDHHC22, ZEB1, ZFHX2, ZFHX3, ZFP14, ZFP36L1, ZFP62, ZFP69B, ZFR, ZFYVE26, ZFYVE28, ZKSCAN1, ZKSCAN8, ZNF106, ZNF181, ZNF185, ZNF2, ZNF217, ZNF23, ZNF236, ZNF257, ZNF273, ZNF281, ZNF292, ZNF302, ZNF322, ZNF345, ZNF347, ZNF367, ZNF382, ZNF385C, ZNF391, ZNF396, ZNF417, ZNF418, ZNF425, ZNF429, ZNF43, ZNF449, ZNF460, ZNF467, ZNF471, ZNF490, ZNF497, ZNF518A, ZNF526, ZNF543, ZNF570, ZNF573, ZNF585A, ZNF608, ZNF609, ZNF610, ZNF618, ZNF624, ZNF66, ZNF681, ZNF697, ZNF699, ZNF70, ZNF711, ZNF714, ZNF724, ZNF730, ZNF736, ZNF737, ZNF738, ZNF76, ZNF772, ZNF790, ZNF793, ZNF805, ZNF827, ZNF83, ZNF837, ZNF85, ZNF860, ZNF892, ZNF91, ZNF92, ZNRF2, ZSCAN1, ZSCAN18, ZSCAN31, ZSWIM3, ZSWIM4, ZSWIM6, ZXDA, ZYG11B
Column: jcav12p5181s1.xlsx-工作表2-AccID
Caption: Supplementary data  Click here for additional data file

Genes (1605): AASDHPPT, AASS, ABAT, ABCA2, ABCB10, ABCC11, ABCC8, ABCG1, ABHD1, ABHD4, ABI3BP, ABLIM2, ABR, ACAD11, ACAP2, ACBD7, ACE, ACER2, ACKR2, ACKR3, ACLY, ACR, ACRBP, ACSBG1, ACSF2, ACSS1, ACSS2, ACVR2B, ADAM10, ADAM11, ADAM19, ADAMTS2, ADAMTS6, ADAMTS7, ADCY7, ADCY9, ADD3, ADGRA2, ADGRB1, ADGRB2, ADM2, ADRB1, AEBP1, AFAP1, AFAP1L2, AFDN, AFF1, AFF4, AGAP2, AGL, AGO4, AGPAT4, AHNAK2, AHRR, AK7, AKAP11, AKAP12, AKAP3, AKAP6, ALDH1A3, ALDH6A1, ALG10B, ALKBH8, ALPK1, ALPL, ALS2CL, AMACR, AMDHD1, AMER1, AMOT, AMOTL1, AMPD3, ANK2, ANKRD13C, ANKRD17, ANKRD34A, ANKRD44, ANKRD46, ANKRD6, ANKS1B, ANO5, ANTXR1, AP1AR, APBA1, APH1B, APOBEC3F, APOLD1, ARAP2, ARFGEF2, ARFGEF3, ARHGAP12, ARHGAP21, ARHGAP23, ARHGAP28, ARHGAP29, ARHGAP35, ARHGAP5, ARHGAP8, ARHGEF16, ARHGEF17, ARHGEF37, ARHGEF40, ARID2, ARID4A, ARID4B, ARID5B, ARK2C, ARL13B, ARL17B, ARMH4, ARPIN, ARRDC3, ARSD, ARSJ, ASAP1, ASAP2, ASH1L, ASPH, ASPM, ASXL2, ATCAY, ATG2B, ATOH7, ATOSA, ATP11A, ATP11C, ATP13A3, ATP1B2, ATP2B4, ATP6V1A, ATP7A, ATP7B, ATP8A1, ATP8B3, ATRX, ATXN7, ATXN7L3B, B3GALNT2, B3GALT4, B3GAT1, B3GNT2, B3GNT5, B4GALNT1, B4GALT6, BACH1, BACH2, BAHCC1, BAIAP3, BAZ2A, BAZ2B, BBS10, BBX, BCAN, BCL6, BCORL1, BEAN1, BEND6, BHLHA15, BHLHE23, BICRAL, BLTP3A, BLVRB, BMAL1, BMF, BMP4, BMP8A, BNIP3L, BOD1L1, BPTF, BRD3, BSN, BSND, BTAF1, C14orf132, C18orf54, C1QTNF6, C1RL, C2, C2CD4C, C2orf69, C2orf92, C3orf18, C5, C5orf24, CA13, CABLES2, CACHD1, CACNA1H, CACNA1I, CACNA2D2, CACNG7, CACNG8, CAMSAP2, CAND2, CAP2, CAPN6, CAPN7, CAPS2, CARF, CASP8AP2, CASTOR2, CBFA2T3, CBL, CBS, CBX7, CCDC121, CCDC15, CCDC186, CCDC63, CCDC69, CCDC88A, CCM2L, CCNB3, CCNG1, CCNG2, CCNT1, CD164, CD207, CD2AP, CD72, CD82, CD99L2, CDC14A, CDC42BPG, CDC42EP4, CDH1, CDH23, CDHR1, CDK17, CDK19, CDKL5, CDKN1B, CDKN1C, CDNF, CDON, CECR2, CELF5, CELSR1, CEP120, CEP170, CEP44, CFAP43, CFD, CGNL1, CGREF1, CHAC1, CHAMP1, CHD6, CHD9, CHM, CHML, CHRFAM7A, CHRM4, CHST1, CHST13, CHST15, CHST6, CILK1, CILP2, CIT, CLCN4, CLDN12, CLDN4, CLEC2L, CLGN, CLIC4, CLIP2, CLSTN2, CLSTN3, CLUL1, CMTM1, CNTN1, CNTNAP1, CNTRL, COL14A1, COL1A1, COL23A1, COL3A1, COL4A1, COL4A3, COL4A4, COL5A1, COL5A2, CORO2A, COXFA4L2, CPAMD8, CPEB3, CPEB4, CPLANE2, CPNE5, CPQ, CRACD, CRAT, CRB3, CREB3L1, CREB3L2, CREB3L4, CREBRF, CRIM1, CRISPLD1, CRYAB, CRYL1, CRYM, CTNNA2, CTSO, CTTNBP2NL, CUX2, CXADR, CYB5D1, CYB5D2, CYB5R5, CYGB, CYP1A1, CYP1B1, CYP26B1, CYP27C1, CYP51A1, CYRIA, CYS1, CYSRT1, DAAM1, DAAM2, DACH1, DAPK1, DCAF7, DCHS1, DCST2, DCTN4, DDIT4, DEF6, DEGS2, DENND1B, DENND2A, DENND2C, DENND4C, DENND5B, DENND6A, DEPDC1, DEPTOR, DGCR6, DGKH, DHCR7, DHFR2, DHTKD1, DIP2C, DIPK2A, DISC1, DISP3, DKK3, DKKL1, DLG5, DLGAP3, DLX4, DMBX1, DMD, DMGDH, DMXL2, DNAH1, DNAH2, DNAH3, DNAJB5, DNAJC22, DNAJC6, DNASE1, DNASE1L1, DNM1, DNMT3B, DOC2A, DOCK4, DOCK9, DORIP1, DPYD, DPYSL2, DPYSL5, DRAXIN, DRC5, DRC7, DSE, DSG2, DSP, DUSP15, DUSP18, DUSP19, DUSP4, DUSP6, DYNC1I1, E2F7, E2F8, EBF4, EDEM3, EDIL3, EEA1, EEIG2, EGF, EGFR, EHHADH, ELF1, ELF4, ELFN1, ELK3, ELL3, ELOVL5, ELOVL7, EMID1, EML5, EMP2, EMSY, ENO2, ENO4, ENPP4, ENPP5, ENTPD2, ENTPD7, ENTPD8, EP300, EPAS1, EPCAM, EPG5, EPHB1, EPHB2, EPM2AIP1, EPOR, EPS8L2, ERBB3, ERCC4, ERFE, ERI2, ERV3-1, ETV1, ETV3, EVI5L, EXD1, EXOC8, EXPH5, F2R, FA2H, FAAH2, FADS1, FADS2, FAM117A, FAM117B, FAM131C, FAM167A, FAM168A, FAM171A2, FAM171B, FAM199X, FAM47E, FAM76B, FAM8A1, FANCF, FAR2, FASN, FAT1, FAT3, FAT4, FBLN2, FBN1, FBXL17, FBXL18, FBXL22, FBXO27, FBXO30, FBXO32, FBXO36, FBXW10, FBXW8, FCHO2, FECH, FEZ1, FGD4, FGFR2, FGFR3, FHIP1A, FHIP2A, FHIT, FICD, FLT4, FLVCR2, FMR1, FNBP1L, FNDC3A, FNDC3B, FNDC4, FNDC5, FNIP2, FOXL2NB, FOXN2, FOXN3, FOXO3, FOXO4, FRAS1, FRAT1, FRMD6, FRY, FSCN2, FUBP3, FUOM, FXYD6, FYCO1, FZD6, GAB1, GAL3ST1, GAL3ST2, GALR1, GARRE1, GAS1, GAS2L3, GAS7, GATA5, GATM, GBA1, GEM, GGACT, GGN, GHR, GIPR, GJA1, GK, GLCCI1, GLRB, GNA13, GNAO1, GNAZ, GNB4, GNG7, GNL3L, GOLIM4, GOLM2, GPAT3, GPM6B, GPR137C, GPR143, GPR146, GPR157, GPR179, GPR19, GPRASP3, GPRC5B, GPRC5C, GPRIN3, GPX7, GRAMD2A, GRHL1, GRID2, GRID2IP, GRIK4, GRIP1, GRTP1, GSDME, GTF2A1, GTF2I, GXYLT2, GYG2, H2AC13, H2AC25, H2BC15, H2BC21, H2BC26, H3C6, H4C8, H6PD, HBP1, HBQ1, HDC, HECA, HECW2, HEG1, HELZ, HERC1, HERC3, HERC5, HES2, HFE, HIC2, HID1, HIF1A, HIP1, HIPK2, HIPK3, HIVEP1, HIVEP2, HLA-DMB, HLA-DOA, HLA-DRB1, HLA-F, HLTF, HMGCR, HOMER1, HOXA6, HOXA7, HOXB8, HOXD4, HP1BP3, HPCAL4, HPGD, HRH2, HSPA13, HSPG2, HTR6, HYCC2, ICA1, IFI27L2, IFIH1, IFITM10, IFNLR1, IFT70A, IFT80, IGDCC4, IGF2BP3, IGF2R, IGFBP5, IGFBP7, IGFBPL1, IGFL4, IGLON5, IGSF3, IGSF9B, IL17RD, IL21R, IL4I1, IL6ST, ILDR2, INAVA, INHBA, INHBC, INPP4B, INPP5J, INSIG1, INSR, INTS2, INTU, IQCH, IQGAP2, IQSEC3, IRS1, IRS2, ITGA2, ITGA6, ITGAV, ITGB3, ITGB4, ITGB8, ITPR1, ITPR2, JADE3, JAG2, JAKMIP1, JARID2, JAZF1, JDP2, JMY, JPH1, JPH3, JRK, JUP, KALRN, KANK3, KANSL1L, KASH5, KAT2B, KAT6A, KAT6B, KATNAL2, KBTBD6, KBTBD7, KCNAB2, KCNB1, KCNC1, KCNH3, KCNJ12, KCNJ4, KCNMB4, KCNQ1, KCTD19, KDM1B, KIAA0825, KIDINS220, KIF1A, KIF1B, KIF21B, KIF25, KIF5B, KIF5C, KIRREL1, KIRREL2, KIT, KITLG, KLC3, KLF15, KLF7, KLF9, KLHDC9, KLHL11, KLHL15, KLHL20, KLHL24, KLHL26, KLHL27, KLHL28, KLHL32, KLHL9, KLLN, KMT2A, KMT2C, KMT2D, KMT2E, KNDC1, KRABD2, KREMEN1, KSR2, L1CAM, LAMB1, LAMP3, LATS2, LBH, LBHD1, LBR, LCN15, LDHD, LDLR, LDLRAD4, LGI3, LGR4, LHPP, LHX4, LIFR, LIMA1, LIMCH1, LINGO3, LMLN, LMTK1, LMTK2, LMTK3, LNX2, LONRF2, LOXL4, LPIN1, LPIN2, LPIN3, LPXN, LRATD2, LRBA, LRIF1, LRP1, LRP12, LRP4, LRP5, LRP6, LRRC3, LRRC3C, LRRC40, LRRC4B, LRRC56, LRRC58, LRRC74B, LRRC8B, LSS, LTBP2, LTN1, LY6H, LYPLA1, LZTS1, MAGEA11, MAGI1, MAMDC2, MAML2, MAML3, MAN1A1, MAN1C1, MAOA, MAP1B, MAP3K1, MAP4K3, MAP7, MAPK4, MARCHF7, MARF1, MARVELD3, MAT1A, MBLAC2, MBNL1, MBNL2, MBTPS2, MCAM, MCC, MCF2L, MDM2, MED12, MED12L, MED13L, MEGF6, MEIOC, MELTF, METTL27, MEX3B, MEX3C, MFSD6, MGA, MGAT3, MIB1, MICAL3, MICB, MIDEAS, MIER3, MIF4GD, MINDY1, MINDY2, MINPP1, MISFA, MKI67, MMAB, MMD, MMP11, MMP14, MOB1B, MOCOS, MOCS3, MORN3, MORN5, MPDZ, MPP7, MR1, MRTFB, MT-ND4L, MTCL2, MTHFR, MTMR4, MTPN, MTR, MTSS1, MTURN, MXD1, MXD3, MYB, MYCBPAP, MYCL, MYH10, MYLK, MYO15B, MYO18A, MYO1B, MYO1F, MYO5A, MYORG, MYRF, MYRIP, MYT1, N4BP2, N4BP2L1, NAB1, NACC2, NAGS, NALF1, NAP1L2, NATD1, NAV2, NBEA, NBEAL1, NBPF26, NBPF3, NBR1, NCAN, NCOA2, NCOA7, NCOR1, NCR3LG1, NDRG2, NEIL1, NEK1, NEK7, NEK8, NEURL1B, NEURL2, NF1, NFAT5, NFATC1, NFIB, NFIX, NGB, NHLRC2, NHLRC3, NHSL3, NIN, NIPAL1, NIPAL3, NIPSNAP1, NKX2-8, NKX3-2, NNT, NOD2, NOL4L, NOS1AP, NOTCH1, NOTCH2, NOTCH3, NOXA1, NPAS3, NPTXR, NR1D2, NR2C2, NR4A2, NR4A3, NRTN, NRXN2, NSG1, NTF4, NTN5, NTNG2, NUPR1, NUTM2A, NYAP1, OAS3, OBI1, OBSCN, OCLN, OLFM2, OLFML2A, OLFML2B, ONECUT2, OPHN1, OPRL1, ORAI3, OSBPL5, OSBPL8, OSCAR, OSR1, OTOL1, OTUB2, OTUD1, PACRG, PACSIN1, PAIP2B, PALM2AKAP2, PAN3, PANK3, PANX2, PAPLN, PAQR8, PARD3B, PARD6G, PBLD, PBRM1, PBXIP1, PCDH15, PCDHB13, PCDHB15, PCDHGA12, PCDHGA6, PCDHGA9, PCDHGB1, PCDHGB2, PCDHGB6, PCDHGC3, PCK2, PCLO, PCMTD2, PCSK6, PDCD4, PDE2A, PDE9A, PDGFC, PDK2, PDP1, PDP2, PDXP, PDZD2, PDZD7, PEAK1, PELI2, PER3, PERM1, PEX11G, PGAP1, PGM2L1, PGPEP1, PHACTR2, PHF2, PHF24, PHF6, PHIP, PHLDB2, PI15, PIGM, PIGV, PIGZ, PIK3AP1, PIK3C2A, PIK3C2B, PIK3CD, PIK3IP1, PIK3R1, PIKFYVE, PINK1, PIPOX, PJA2, PKD2, PKN2, PKNOX2, PLCH1, PLEKHA1, PLEKHA2, PLEKHA7, PLEKHB1, PLEKHF2, PLEKHH1, PLEKHH2, PLEKHM3, PLEKHN1, PLPP6, PLPP7, PLSCR4, PM20D2, PNCK, PNMA2, PNPLA3, PNRC1, PNRC2, POGLUT3, POLI, POMK, POTEF, POU5F1B, PPARA, PPFIA4, PPL, PPM1L, PPM1N, PPOX, PPP1R12A, PPP1R16B, PPP1R3C, PPP1R3D, PPP1R3E, PPP1R3G, PPP2R2C, PRDM10, PRDM16, PRKAA1, PRKACB, PRKAR2B, PRKCB, PRKCI, PRKDC, PRKN, PRMT6, PROB1, PRR14L, PRR29, PRR36, PRRG2, PRRT3, PRSS16, PRSS36, PRUNE2, PSKH1, PTAR1, PTBP3, PTCH1, PTGER4, PTGES, PTGIS, PTK2B, PTP4A3, PTPN14, PTPN5, PTPRB, PTPRC, PTPRE, PTPRG, PTPRK, PTPRS, PTPRU, QKI, QPCT, RAB11FIP4, RAB26, RAB33A, RAB33B, RAB37, RAB39A, RAB42, RAB43, RAB6A, RAD21, RAD50, RAET1G, RALGAPA2, RALGPS2, RANBP6, RAP2C, RASA2, RASA4, RASD2, RASGEF1A, RASGRP2, RASSF2, RASSF3, RASSF5, RB1, RB1CC1, RBL2, RBM12B, RBP5, RBPJ, RCAN3, RCBTB1, RDH5, REL, RELL1, REST, RET, REV3L, RFFL, RFX3, RFX5, RFX7, RGL1, RGPD8, RGS9BP, RHBDL3, RHCE, RHOBTB3, RHOU, RIC1, RIMBP3, RIMOC1, RIMS2, RIMS3, RIN2, RMND5A, RNASEL, RNF11, RNF111, RNF138, RNF144A, RNF144B, RNF150, RNF19A, RNF213, RO60, ROBO1, ROCK1, ROR1, RORB, RPS6KA2, RREB1, RRM2B, RSAD2, RTL5, RTL6, RTN4R, S1PR1, S1PR3, S1PR5, SALL2, SAMD13, SAMD14, SAMD4A, SAMD8, SAMTOR, SASH1, SATB2, SBK1, SCAF8, SCART1, SCD, SCIN, SCML1, SCN4B, SCOC, SCUBE1, SDE2, SDK1, SDK2, SEC23A, SEC24A, SECISBP2L, SEL1L, SEMA3D, SEMA4A, SEMA4G, SEMA5B, SEMA6B, SENP7, SEPSECS, SEPTIN3, SEPTIN6, SERHL2, SERINC5, SESN3, SFMBT2, SFT2D3, SFXN3, SGMS1, SGPP1, SGSM1, SH2D3C, SH2D6, SH3D19, SH3PXD2A, SHANK1, SHC2, SHC4, SHISAL1, SHPRH, SHROOM2, SINHCAF, SIPA1L2, SIRT1, SIRT4, SIX4, SKIDA1, SLAIN1, SLC11A1, SLC12A6, SLC16A13, SLC16A2, SLC16A3, SLC19A2, SLC1A1, SLC1A4, SLC23A2, SLC24A1, SLC25A24, SLC25A40, SLC25A42, SLC26A1, SLC26A2, SLC2A4, SLC35E2B, SLC36A1, SLC38A1, SLC38A4, SLC39A10, SLC39A8, SLC43A1, SLC4A7, SLC52A1, SLC5A3, SLC60A1, SLC67A1, SLC6A12, SLC6A17, SLC6A6, SLC71A1, SLC7A1, SLC7A11, SLC7A8, SLC8A2, SLC9A2, SLFN11, SLFN13, SLFN5, SLIT2, SLITRK5, SLX4IP, SMAD1, SMAD9, SMARCAD1, SMARCC2, SMG1, SMIM1, SMIM10L2B, SMIM14, SMIM17, SMIM45, SMTNL2, SNAI3, SNED1, SNRK, SNX10, SNX16, SNX18, SOCS5, SORBS1, SORL1, SOWAHD, SOX4, SOX5, SP4, SP6, SPACA9, SPAG4, SPAST, SPATA18, SPATA25, SPEG, SPIN4, SPINT2, SPMIP4, SPOCK1, SPRED1, SPRED3, SPRY1, SPTB, SPTBN1, SRCAP, SRCIN1, SREBF2, SRGAP2B, SRGAP3, ST20-MTHFS, ST6GAL1, STAC2, STAG2, STARD13, STARD4, STARD6, STBD1, STK26, STKLD1, STON1, STOX2, STRN3, STX11, STX1B, SUN2, SVIL, SYNC, SYNE2, SYNE3, SYNJ1, SYNPO, SYPL2, SYT12, SYTL3, TAB3, TAF1, TAFA2, TAL2, TANC1, TAS1R1, TASOR2, TBC1D16, TBC1D23, TBC1D4, TBC1D5, TBC1D9, TBX20, TBX6, TCAF1, TCAF2, TCF12, TCP11L2, TEAD1, TENM3, TENT2, TEP1, TESK2, TET1, TET2, TET3, TEX15, TFCP2L1, TGFBR1, TGFBR3, TGIF2LX, TGM2, THBS4, THEMIS2, THNSL2, THPO, THRA, THSD4, THSD7A, THTPA, TINCR, TJP1, TJP2, TJP3, TLCD2, TLCD3B, TM7SF2, TMED8, TMEFF1, TMEM102, TMEM106B, TMEM107, TMEM130, TMEM135, TMEM150C, TMEM151A, TMEM169, TMEM170B, TMEM187, TMEM200B, TMEM209, TMEM229B, TMEM255A, TMEM255B, TMEM263, TMEM266, TMEM86A, TMIE, TMOD1, TMPRSS13, TMTC3, TMTC4, TMX3, TMX4, TNFRSF10C, TNFRSF11A, TNKS, TNRC18, TNRC6C, TNXB, TOB1, TOGARAM1, TOGARAM2, TOX, TP53I11, TP53INP1, TP53INP2, TP53TG3B, TP73, TPPP, TRAPPC6A, TRAPPC8, TRERF1, TRIB3, TRIM2, TRIM23, TRIM32, TRIM33, TRIM58, TRIM63, TRPM6, TRPV4, TSACC, TSC22D3, TSHZ1, TSPAN10, TSPAN18, TSPYL4, TSSK3, TSSK6, TSTD2, TTBK1, TTC28, TTC33, TTPA, TTYH3, TUBA1A, TUBB4A, TUBB8, TXNDC5, UAP1L1, UBA6, UBQLN2, UBR4, UBR5, UFL1, UFSP1, ULBP3, UNC5A, UNC5B, UPK1A, UPK2, USF3, USH1G, USP1, USP49, UTRN, VANGL2, VASH2, VCL, VGLL3, VHL, VIPR1, VIPR2, VMAC, VPS13C, VSTM2L, VSTM4, WASF3, WASHC4, WBP1, WDFY1, WDFY3, WDR17, WDR31, WDR44, WDR86, WDTC1, WIPI1, WNT2B, WNT3A, WNT5A, WNT8B, WNT9A, WWTR1, XKR9, XKRX, XPR1, XRN1, YAP1, YES1, YOD1, YPEL1, YPEL2, YTHDF3, ZBTB11, ZBTB21, ZBTB26, ZBTB37, ZBTB38, ZBTB41, ZBTB42, ZBTB46, ZBTB6, ZC3H10, ZC3H12B, ZC3H6, ZC3HAV1L, ZCCHC24, ZDBF2, ZDHHC22, ZEB1, ZFHX2, ZFHX3, ZFP14, ZFP36L1, ZFP62, ZFP69B, ZFR, ZFYVE26, ZFYVE28, ZKSCAN1, ZKSCAN8, ZNF106, ZNF181, ZNF185, ZNF2, ZNF217, ZNF23, ZNF236, ZNF257, ZNF273, ZNF281, ZNF292, ZNF302, ZNF322, ZNF345, ZNF347, ZNF367, ZNF382, ZNF385C, ZNF391, ZNF396, ZNF417, ZNF418, ZNF425, ZNF429, ZNF43, ZNF449, ZNF460, ZNF467, ZNF471, ZNF490, ZNF497, ZNF518A, ZNF526, ZNF543, ZNF570, ZNF573, ZNF585A, ZNF608, ZNF609, ZNF610, ZNF618, ZNF624, ZNF66, ZNF681, ZNF697, ZNF699, ZNF70, ZNF711, ZNF714, ZNF724, ZNF730, ZNF736, ZNF737, ZNF738, ZNF76, ZNF772, ZNF790, ZNF793, ZNF805, ZNF827, ZNF83, ZNF837, ZNF85, ZNF860, ZNF91, ZNF92, ZNRF2, ZSCAN1, ZSCAN18, ZSCAN31, ZSWIM3, ZSWIM4, ZSWIM6, ZXDA, ZYG11B
Column: jcav12p5181s1.xlsx-工作表2-Symbol
Caption: Supplementary data  Click here for additional data file

Paper: PMC8317529 (part 1 of 5)
